Paper: PMC11995067
Source: Rummagene, which extracts columns of genes from supplementary tables. Genes are given as human symbols even where the study used another organism, and not in the table's order.

Column: mmc2.xlsx-S4_EV_PolyA_DE-Unnamed_4
Genes (305): PAGE2 ZNF212 MLPH WDR89 DPYSL4 PMCH GRIN3B C20orf173 ZNF181 GNAT2 GNA13 ZNF787 ZNF691 CAT MOGAT2 MAGEB3 C2CD2 RAB35 MTMR9 NRN1 IFNA10 SLC25A43 ZNF782 ROCK2 FAM107A IGFBP3 EMD ITPRIP TMEM202 CA8 NAP1L5 SPDYE18 CDCA4 NIBAN1 SCYL3 BSX PLXNB2 HECA RBM46 STOX2 HELZ VPREB1 ZNF256 ZNF324B TRPC1 SERPINF2 SIRT1 KCNK1 VIL1 BRD1 RNF128 TMEM209 CYREN LETM1 DGKQ VGLL1 ARHGEF7 C12orf42 RAB39B TWIST1 DAND5 XRN1 LURAP1L ALOX5AP ANGPTL7 CDAN1 RIDA ACSM3 OR2D2 GRIN2D MAP2K6 NRGN NARS2 ZNF701 KRT14 ELAVL2 PPT2 MEIOB CLIC3 RELL1 SCAF4 GPR35 UBE3A PPP6C OR52H1 STK17A RAB33B APOBEC3H KLHL20 OR4C5 MNS1 TOGARAM1 GRK4 NR2E3 APOBEC3B INSYN2A HACD2 GNG13 SRF FXR2 MAT2A CUL4A ARHGAP20 MACROH2A2 PGLYRP4 HINFP APOBEC3D PRR23A OTOP2 SPECC1 GALNT17 KIF16B ANKZF1 KCNH2 ZNF446 FEM1C OR10K2 PILRA KCNK4 CYP2U1 BPIFB1 RGS4 MRPL39 C3orf18 TMEM59L GPR88 NR2F2 CAST SHE NUAK1 KIF4A OOSP4A HRC ACOX3 CCR9 MT-ND4 ZNF609 FAM185A TMEM63A PEX3 LDLRAD1 GCA MYBPHL SSX1 GANC RGS9BP SHOC1 ESCO1 S100A5 LZTS3 CYS1 MT-CO2 PWWP3B UBE2L3 KRTAP5-2 SLC1A4 ZP2 DAZL SLC26A2 SRL IRX2 DNAJA4 MC3R PIK3R6 XK XRCC2 CCDC102B GOT1L1 APOD TRAM1L1 TMEM109 CFAP97 SLC39A7 AREG PEX12 PSORS1C2 TMEM101 SPINK1 ABCA6 TIGD6 PLK2 PAM16 GTF3C3 SOCS6 DUSP22 SPMIP9 OR10H3 SAMD4A SLFNL1 DEFB119 DHFR2 PYCR3 HAUS3 ZNF10 TBC1D10A TRIM61 LYN ABCF1 TLR7 BMP10 STK11 ZNF555 SYCN KBTBD12 AGTPBP1 SPTY2D1 CETN3 C1QTNF2 PPP4R3C TP53I13 PATL2 SCARA5 LRRN4CL ARMS2 NOA1 TMEM229B MUL1 OR1N1 LAX1 TMEM63C LRG1 CCDC69 CASQ1 LY6G6F-LY6G6D CSNK1G3 PLD4 H2BC4 KCNJ4 ZNF474 MT-ND5 CALHM4 CFAP161 C2orf80 SDF4 TMEM169 LRRN2 AQP7 DDX60L CLDN20 TMEM239 NACA2 KRTAP12-1 PARP4 TRIM42 HEMGN CEMP1 RTL5 LCA5L MICOS10-NBL1 LRRC10B THBS4 SPINT2 RILPL2 KRABD4 LDAF1 PJVK PIM2 RNF138 SPACA9 HAAO FAM167B VPS52 DDIT3 TRIP12 KRTAP4-3 WASHC4 GLB1L2 PMFBP1 SURF4 CIP2A ZNF570 RGS7BP MB21D2 FAM240B RNF32 ZNF134 RAB9B NCAM2 ACTN3 SLAMF9 ZNF790 PAX7 PRMT2IP RNF38 METTL14 DDHD1 NPM3 RDH14 UACA PARN SNCB SLC10A3 MYH9 FGD4 SECISBP2L CCND2 RBM38 TDP1 FUT2 TRIM40 PLEKHF1 ZNF470-DT H2AC4 NLK GOLGA6B

Column: mmc2.xlsx-S9_qRT-PCR_polyA_Assays-Table_S9_TaqMan_Gene_Expression_Assays_for_validation_of_poly-A_RNA_expression_by_qRT-PCR; mmc2.xlsx-S9_qRT-PCR_polyA_Assays-Unnamed_1
Genes (5): RDH14 PMCH CLDN20 CAT KRTAP4-3
